Gene lists read by software from the paper's tables and supplementary files (Rummagene). Names were converted to human gene symbols, whatever the organism studied; row order is not kept.

Genes (239): BMP3, ACOD1, TTN, FBN3, USH2A, TEX52, METTL2A, CHIT1, L3MBTL4, BTLA, ARL5C, GTF3A, ACSF3, PLD5, ISG15, ANKRD22, MGAM2, IL17RB, ABCB5, BAG6, RBPJL, CTDP1, AMZ2, PIK3R6, NCR3, NEK1, WWOX, GCKR, WDR43, TRMT61B, CELF2, DPPA4, LRRC53, MUC5B, PRDM9, CFAP46, ZNF853, OTOG, TMF1, OR51M1, INSRR, OR4Q3, TEX51, TOR3A, FAM186A, TTPA, TAPBPL, ECM1, GABRA5, GALNT8, DLX4, SLC2A9, RNF183, DNAAF2, OR52N1, IGLON5, OR52I2, MECR, TP53TG5, PCLO, OR8K3, ZNF839, POLRMT, SFR1, TTC24, ZFP28, DMPK, NCKAP5, SIRAL2, PNPLA6, OR51G2, TDRP, SPAG6, ADAM7, ARSH, PTPN20, CD207, KIF6, MCPH1, MARCHF10, SESTD1, CENPM, SIRT3, IL6R, CD200, LRTM3, OR9A4, ZBTB21, HFM1, KLHL6, CNNM3, CCDC186, CERS6, RBM19, MRO, MLLT10, RAB11FIP2, UBTFL1, XCL1, WDR87, COX20, NDUFAB1, PEX10, FBF1, DENND4A, LRRC25, TMEM40, ABCA7, DRC1, ARMC12, UBE2D4, RPS19, FAM174A, SIRPA, POC5, PDE1B, PLSCR2, IDH3A, RGS22, STX4, PLAAT5, ICAM2, GPR62, NDST2, PODXL, MYBPC3, SLX4, RNF213, SEL1L3, SPATA31G1, MS4A14, SUSD1, SDCCAG8, CCDC172, KCNU1, IL23R, OR51F2, PIGH, METTL16, DNAH17, OR2K2, IFTAP, NOC4L, IMPG1, VWA2, ABCA13, PLEKHF1, CMYA5, NXNL1, CHKB, NECAB2, KLF7, FXYD3, CRCP, ILKAP, ZFYVE26, ANKMY1, TRIM60, PKD1L1, POGK, RBM46, SNX13, CAMTA1, MOGAT3, OR5B3, NAT9, AGRN, SETD4, DNAJC1, SEMA4F, SMIM33, MIS18A, KRTAP16-1, SGTB, CD2, IL21R, HACL2, WEE2, CFAP184, RNASEH2B, KCNRG, ERLIN1, BOLA3, MYLK3, BLM, RPL7L1, TDRD7, GSDMC, MFRP, ATP12A, EFCAB3, SNX32, TTLL6, TTLL2, NDUFV3, ZACN, ARMH4, ARHGAP35, POM121L2, TESPA1, GVQW3, LGSN, VTI1A, FIRRM, RBM12B, TFPI, ANKK1, DTNA, CLMN, IFNGR1, FSCN1, CD300LF, TGM5, FTL, MRPS18B, OR5C1, PCGF6, OR2A1, ARHGAP15, DCDC1, IRF1, ATCAY, ZP2, HEATR5A, TES, HEMGN, CMTM7, ECSCR, NCOR1, ACKR2, FHIP1B, TOGARAM2, DZIP3, ZFAND1, TDRD5, TAF1D, SULT1C3, ASB16, ZNF205
Column: mmc7.xlsx-S14-Table_S14_Meadow_vole_loss-of-function_candidate_genes

Genes (15): DRD2, AVP, CHD8, ESR2, CRHR1, CRHR2, ESR1, CRH, OXTR, AVPR1B, SHANK3, CYP19A1, OXT, AVPR1A, AR
Column: mmc8.xlsx-S15-Unnamed_1

Genes (695): TUBA1C, TDRD3, ULK4, TMEM116, OAS3, MPDZ, IQCH, NOXRED1, INPP4B, KCNAB2, ITGAE, SET, MYO9A, PKHD1, ZBTB1, TMCC1, DNAH2, STAM, SAE1, STK3, PRKN, CHN2, UGGT2, PDZD8, SAMD13, ZMAT1, SCML2, DSC2, VXN, CCDC93, FARP1, NAV3, PRR5L, ZNF568, RTN1, OXCT1, CCDC66, TAF13, CTNNA2, SNIP1, TRIM75, BTBD7, ADCY9, GRM1, CABLES1, RINT1, OAS2, SYNGR4, FASTKD2, WDR11, HADHA, DIAPH2, CENPS, CATSPER1, BEX4, PWWP2A, STK32B, ZNF22, CSMD1, CCDC60, CPA6, HSPBAP1, MIPEP, FNDC4, VWCE, HECTD4, CARMIL1, GRIK1, HS3ST4, NFU1, SLC24A5, ELMOD2, TAF1A, RHOBTB3, PLPP4, DMBT1, RPF2, VPS36, TBCK, TATDN2, CHL1, KLHDC1, CHRDL1, NEK11, SREK1, LRRC7, MYO3A, CFAP44, DDX5, PRDM2, MYEF2, NEO1, SGCB, KTI12, VSIG10, SLC10A7, ZNF704, ZNF618, B3GAT2, NCALD, DDX21, SCARB2, PDE4D, NDUFA9, KHDRBS3, RAB2B, MGA, GAPDHS, TTLL11, PRKAG2, ING1, XPO1, NKAIN2, SLC25A51, BTBD9, HK2, RAB30, HEMK2, SAAL1, XRN1, NKAIN3, ZFPM2, UBAC2, GMPS, AWAT2, SH3BP5, DLG3, TXNDC12, MRPS28, TPP2, MITF, PCSK2, IRF2, FEN1, SEC31A, SLC9A7, BMPR1B, PASK, PAPPA2, PCDH15, ANAPC1, HS3ST3A1, MYO1D, INMT, USP43, CNIH1, SDK1, HNRNPF, CCDC57, DTNA, MEF2C, FABP6, AKNA, LRRIQ4, AP2B1, CCDC7, TNKS, HDAC9, PIGK, ZNF236, UNC13C, SEPTIN10, PIEZO2, DLG2, PTER, SAMD9, KIAA1958, ECT2, MTM1, STPG2, GDNF, PACC1, TMEM132D, KIDINS220, PLEKHS1, MCF2L, DNAJB9, SLC30A3, RALYL, TTC6, IQCE, TBCD, GALNT7, ARHGAP35, TCP11L2, GRPEL2, CNTNAP2, AK6, ARHGAP23, KDSR, COPG2, IL1RAP, SLC31A2, MSH3, FBXO10, PTPRH, GABRB2, ZDHHC17, PHC2, RCOR3, SLC39A8, MMS22L, CUL4B, BBS9, SEPHS2, MROH8, SEC22B, CR2, SNTB2, ATXN7L1, ATL3, SLC22A15, DSC3, PTGES3, LRRIQ3, DDR2, CLASP1, M1AP, PTPRD, ZNF3, THEMIS, CENPB, RFX3, NLN, VMA12, GPR158, STON1, FAT4, MGAT4D, EIF1AX, TRIM36, CMTR1, PASD1, GREM2, DENND2A, ERGIC2, CATSPERD, AMPH, SLC8A1, SYN3, NBEAL1, PRPF19, SLC44A5, FAXDC2, CLSTN3, HOMER2, LNPK, AMTN, SLC2A13, ZNF185, ONECUT2, ANP32E, EVI5, ENOX2, VAV1, MKRN1, CDK5RAP2, COMMD9, ABHD6, MAD2L1BP, MAK, HS1BP3, UBE2R2, SOWAHC, A3GALT2, CTNND2, STC2, KIF15, ACAP2, FOLH1, AGBL1, SCAPER, TNS4, RUNX2, SYT1, FAHD1, CCDC88A, DCLK2, PLS3, RAB2A, ABI2, ZNF385D, EIPR1, CENPI, LRRC40, ENTPD3, MCL1, DYNC2H1, CFAP69, SPON1, SOCS5, HAGH, SRP68, NUMB, LSM14B, HLCS, GLRA3, RELN, SLC5A7, XRCC4, ST3GAL3, MYO16, FAM135B, FBXL7, AHNAK2, MEST, MIA3, ITIH6, CS, DYNC1I1, ADGRF3, NPTN, NUDT3, PLCL2, CADM2, FRMD4A, MEIKIN, BMERB1, ST8SIA6, BNC2, WWOX, DUSP14, AZI2, MUC6, PITPNC1, CNTN5, MAPK4, SMIM10L3, PRRC2C, SGCZ, CLCN3, RBFOX2, TAF9, KMT5A, TIGIT, SBF2, LARS2, DTWD2, MAP4K5, H1-0, SMARCAD1, ATP6V0A1, RETREG3, FKBP1B, DMD, PIP5K1A, SH3RF1, DENND5B, CDH18, CCDC13, SNAI2, PARD6G, DEDD2, NCKAP5, SPATA17, STAU2, ACACA, RNF17, SCAMP1, ANKRD30BL, MOB3B, STXBP6, OTUD7A, HSD17B11, KCTD1, EPSTI1, OBSCN, BET1, ZIC5, EIF4EBP2, CCDC148, TAF2, AMOTL1, FN3K, IFT54, SLC24A3, AOAH, GPRIN3, PCDH7, KCNMA1, IMMP2L, CCDC178, SORCS1, SSH2, N4BP1, STK32A, KCND3, TRIM9, CD24, THSD4, ARHGEF2, MTA1, CAAP1, ABCA13, ZBTB20, CDKAL1, ATG7, ST6GALNAC3, RIMS1, NSMCE2, GLUL, AFTPH, ARHGAP10, DNAH1, PTH2R, ZNF569, LAMA2, NACC1, PREX2, GLRX, F8, TP53BP2, ZNF804B, DCDC1, PPM1E, SEC23B, RRM2, ITGB1, HTR1F, ARRB1, CDH20, PLCB1, SNTG1, KCNU1, PRKG1, COL12A1, UFL1, TPK1, WDR41, NHEJ1, RFX5, PKIG, PDP2, POLG2, ASS1, NALCN, B3GAT1, BANP, PGR, RBPJ, TBC1D9, HMGXB4, VRK2, KCNK13, MLIP, AMD1, MTHFD1L, PLP1, VTI1A, HVCN1, C1GALT1C1, TENM3, CBL, SCAI, LYST, PPP3CC, IDS, SUPT3H, MYO9B, RBM15B, CD8A, MSRB2, NAALADL2, BNIP3L, NRXN1, UBE2L3, ZFP36, MAP4, IKBKG, GAREM1, CYRIA, PRELID2, TMTC1, RBMS3, SEL1L3, RNF150, NBR1, KIF6, ZHX3, SATB2, MIPOL1, NPAS2, DSEL, MYLK4, TRAK1, FHIT, TTN, PLCG2, XK, PHKA1, FSD1L, CLYBL, NAP1L4, TSACC, CRB1, ATRX, WDR7, RNF141, TTC28, PTPRT, BICD1, SAMD9L, TRPM3, CNTN4, GKAP1, PBX1, TLR8, PRR30, TRPC1, LMNTD1, CPS1, MAPT, DNAI4, GRIP1, AIDA, TMEM255A, GPM6A, DIS3L2, OSBPL8, POPDC3, LRRC58, LSM12, SLC6A16, DRC1, NUGGC, TBL1XR1, XNDC1N, RABGAP1L, STRAP, DTD1, PRKAG1, CD84, RUNX3, HCN1, ANKRD49, KIFAP3, MEGF11, REXO4, TTC39B, CBX3, PIK3CB, GRHL1, TBC1D22B, ZCWPW2, NTRK3, BCL2A1, BROX, ESRP2, PCLAF, KIF16B, DNAH11, KCNB2, IL1RAPL1, EXOC5, PSMB7, ANKRD28, RUNX1, TRAT1, SRSF3, RRAGB, SYTL5, POLR3B, CSGALNACT1, CGNL1, HNRNPA3, TMEM135, EIF3A, KCNH5, EIF5A2, WDR19, SIRT1, LDLRAD3, PCBP3, EEPD1, PCDH9, LINGO2, GALC, SHQ1, ANO4, PIGU, NCAM2, BLTP3A, PUM2, SLC24A4, NOL11, CSRNP3, KCNIP1, EPOP, PALM3, TMC1, VPS41, MRAP2, TACC1, CMTM4, RYR1, WDR64, TENT5B, SNX25, PLEKHH2, PSD3, SLIT3, SLC25A16, API5, XPNPEP3, ERCC6L2, ZSCAN21, SLX4IP, GAS2, ME3, CHCHD4, NR1H4, GHR, MCTP1, GPR143, PKP2, TENM1, GLI2, PRKD1, KIRREL3, NFATC3, LVRN, KSR1, SRPK2, NLGN1, ATP8A2, THEM4, FBXO33, MARCHF1, FKBP5, ATG10, SH3KBP1, RBMS1, POSTN, CACNA1C, QKI, ATF7IP2, BABAM2, TOP1, KYNU, ATG2B, ZPBP, FBXO43, KLHDC10, PGCKA1, WFDC8, TSPAN13, PPM1L, IQCM, RPS6KC1, BRF1, AVPR1A, WDPCP, SHROOM3, STARD9, SCMH1, SNRNP35, DOCK4, FAM133B, MIA2, HADHB, FNDC3A, MAST1, ZMYND8, DNAJC21, STX7, PCNP, CPB2, TBC1D32, EPS8, IMPG2, MARCHF2, ABCC4, SMYD2, ERGIC1, CCDC88C, ZFP3, OXR1, CFAP47, PLEKHM1, A1CF, PHF20, PACS2, HDAC4, SLC25A40, TMEM236, DCC, NEGR1, PIR, TRIP11, USP42, SLC37A3, ICE1, PDE4B, ATP9B, ADGRB3
Column: mmc10.xlsx-S17-Table_S17_Species-specific_gene_duplications

Paper: PMC13781584
